Gene lists read by software from the paper's tables and supplementary files (Rummagene). Names were converted to human gene symbols, whatever the organism studied; row order is not kept.

Genes (11): CTBP2, EHBP1, HNF1B, ITGA6, KLK3, LMTK2, MSMB, NKX3-1, PDLIM5, TET2, THADA
Column: v1.xml-Table_1-Knowngenes

Paper: PMC3013361
